Paper: PMC11031396 (part 4 of 4)
Gene lists read by software from the paper's tables and supplementary files (Rummagene). Names were converted to human gene symbols, whatever the organism studied; row order is not kept.

Column: 43587_2024_607_MOESM4_ESM.xlsx-theca_stroma_Y_VS_O-Unnamed_0
Genes (305): AASS ACTA2 ACTB ACTG1 ACTG2 ADAMTS1 ADAMTS4 ADH5 ADIRF ADISSP AHCYL1 AKAP12 ALDH7A1 AMD1 ANKRD37 AP1AR APOC1 APOE AREG ARG2 ARID5A ARID5B ARIH1 ARL13B ARL5B ARPC2 ARPC5 ARRDC3 ARX ATP1B3 AURKA B2M B4GALT1 BAG2 BAG3 BASP1 BCL3 BHLHE40 BNIP3L BRI3 BSG BTG2 C11orf96 CALD1 CALM1 CAPZB CAV1 CAV2 CCL2 CCN1 CCN2 CCN5 CCNH CCNL1 CD151 CD74 CD81 CDKN1A CEBPB CEBPD CFD CHD1 CHORDC1 CITED2 CKS2 CLDN11 CNN1 CNN2 COL1A1 COL1A2 COL3A1 COL6A2 COXFA4 CREM CRISPLD2 CSRNP1 CSRP1 CSRP2 CTSL CXCL12 CXCL2 CYCS DDIT4 DDX21 DDX3X DDX5 DNAJA1 DNAJB6 DNAJB9 DNAJC27 DNTTIP2 DPT DRC9 DSTN DUSP1 DYNLT1 EAPP ECEL1 ECH1 EIF1 EIF1B EIF3J EIF4A3 EIF4E EIF5 ELL2 ELOC ESYT2 ETS2 FAM241A FHL2 FILIP1L FN1 FOS FOSB FOSL2 FOXP1 GABARAPL1 GADD45A GAPDH GBP1 GBP2 GCLM GEM GLA GPRC5A GTF2B H2AZ1 HAS1 HLA-B HLA-C HLA-DRA HLA-E HNRNPA2B1 HNRNPAB HNRNPU HOMER1 HS3ST1 HSP90AA1 HSPA1A HSPA1B HSPA6 HSPA8 HSPD1 HSPE1 HSPH1 HTRA1 ICAM1 ID1 ID3 IER2 IFI27 IFIT2 IFIT3 IFITM1 IGF1 IGFBP2 IGFBP5 IGFBP6 IGFBP7 IL1R1 ILK IRF1 ISG15 JMJD1C JUN KCTD20 KDM6B KIAA0040 KLF2 KLF6 KRT19 LDHA LHFPL6 LITAF LUM LY6E MAFF MAGED2 MAP1LC3B MARCKS MARCKSL1 MAT2A MIDN MLF1 MMP23B MORF4L2 MT-ND1 MT1A MT1X MT2A MYADM MYC MYL12A MYL12B MYL6 MYL9 MYLK NAF1 NAMPT NEXN NFIL3 NFKBIA NOLC1 NR4A2 NR4A3 OGN OSR2 PALLD PDE10A PDGFRA PFN1 PGAP1 PHLDA1 PKDCC PLA2G2A PLAT PLAUR PLSCR1 PLTP PMP22 PNPLA8 PNRC1 PPIB PPP1R15B PROX1 PRPS2 PRSS23 RAC1 RASL11A RBPMS REL RESF1 RGS2 RHOB RIGI RPL22L1 RPL27A RPL36AL RPS11 RPS26 RPS6 RRAD S100A10 SELENOK SEPTIN7 SERPINE1 SERPINE2 SFRP1 SFRP4 SH3BGRL3 SLC40A1 SLFN11 SOCS3 SOD2 SPARC SPARCL1 SPON2 STAR TAGLN TAP1 TCEAL1 TCEAL3 TCEAL4 TCF21 TFPI2 TFRC TGFB1I1 TGFBR3 THBS1 THY1 TIFA TIPARP TM4SF1 TMEM258 TMEM70 TMEM98 TMSB10 TMSB4X TNFAIP3 TOP1 TPM1 TPM2 TPM4 TRIB1 TUBA1A TUBB TXNIP UAP1 UBE2S UBXN8 UGDH UQCR10 UQCR11 VMP1 XBP1 YBX3 YPEL3 YWHAG ZC3HAV1 ZDBF2 ZFAND5 ZFP36 ZNF141 ZNF331

Column: 43587_2024_607_MOESM5_ESM.xlsx-Sheet1-Supplementary_Table_4_List_of_Genes
Genes (305): A2M ABL1 ADCY5 AGPAT2 AGTR1 AIFM1 AKT1 APEX1 APOC3 APOE APP APTX AR ARHGAP1 ATF2 ATM ATP5PO ATR BAK1 BAX BCL2 BDNF BLM BMAL1 BMI1 BRCA1 BRCA2 BSCL2 BUB1B BUB3 C1QA CACNA1A CAT CCN2 CCNA2 CDC42 CDK1 CDK7 CDKN1A CDKN2A CDKN2B CEBPA CEBPB CETP CHEK2 CISD2 CLOCK CLU CNR1 COQ7 CREB1 CREBBP CSNK1E CTF1 CTNNB1 DBN1 DDIT3 DGAT1 DLL3 E2F1 EEF1A1 EEF1E1 EEF2 EFEMP1 EGF EGFR EGR1 EIF5A2 ELN EMD EP300 EPOR EPS8 ERBB2 ERCC1 ERCC2 ERCC3 ERCC4 ERCC5 ERCC6 ERCC8 ESR1 FAS FEN1 FGF21 FGF23 FGFR1 FLT1 FOS FOXM1 FOXO1 FOXO3 FOXO4 GCLC GCLM GDF11 GH1 GHR GHRH GHRHR GPX4 GRB2 GRN GSK3A GSK3B GSR GSS GSTA4 GSTP1 GTF2H2 H2AX HBP1 HDAC1 HDAC2 HDAC3 HELLS HESX1 HIC1 HIF1A HMGB1 HMGB2 HOXB7 HOXC4 HRAS HSF1 HSP90AA1 HSPA1A HSPA1B HSPA8 HSPA9 HSPD1 HTRA2 HTT IFNB1 IGF1 IGF1R IGF2 IGFBP2 IGFBP3 IKBKB IL2 IL2RG IL6 IL7 IL7R INS INSR IRS1 IRS2 JAK2 JUN JUND KCNA3 KL LEP LEPR LMNA LMNB1 LRP2 MAP3K5 MAPK14 MAPK3 MAPK8 MAPK9 MAPT MAX MDM2 MED1 MIF MLH1 MSRA MT-CO1 MT1E MTOR MXD1 MXI1 MYC NBN NCOR1 NCOR2 NFE2L1 NFE2L2 NFKB1 NFKB2 NFKBIA NGF NGFR NOG NR3C1 NRG1 NUDT1 PAPPA PARP1 PCK1 PCMT1 PCNA PDGFB PDGFRA PDGFRB PDPK1 PEX5 PIK3CA PIK3CB PIK3R1 PIN1 PLAU PLCG2 PMCH PML POLA1 POLB POLD1 POLG PON1 POU1F1 PPARA PPARG PPARGC1A PPM1D PPP1CA PRDX1 PRKCA PRKCD PRKDC PROP1 PSEN1 PTEN PTGS2 PTK2 PTK2B PTPN1 PTPN11 PYCR1 RAD51 RAD52 RAE1 RB1 RECQL4 RELA RET RGN RICTOR RPA1 S100B SDHC SERPINE1 SHC1 SIN3A SIRT1 SIRT3 SIRT6 SIRT7 SLC13A1 SNCG SOCS2 SOD1 SOD2 SP1 SPRTN SQSTM1 SST SSTR3 STAT3 STAT5A STAT5B STK11 STUB1 SUMO1 SUN1 TAF1 TBP TCF3 TERF1 TERF2 TERT TFAP2A TFDP1 TGFB1 TNF TOP1 TOP2A TOP2B TOP3B TP53 TP53BP1 TP63 TP73 TPP2 TRAP1 TRPV1 TXN UBB UBE2I UCHL1 UCP1 UCP2 UCP3 VCP VEGFA WRN XPA XRCC5 XRCC6 YWHAZ ZMPSTE24

Column: 43587_2024_607_MOESM5_ESM.xlsx-Sheet1-Unnamed_1
Genes (475): ABCA1 ABI3BP ACD ACKR1 AGER AGO1 AGO2 AGO3 AGO4 AGR2 AGT AIM2 AIMP2 AKT1 ANAPC1 ANAPC10 ANAPC11 ANAPC2 ANAPC4 ANAPC5 ANAPC7 ANXA5 APEX1 ARHGAP18 ASF1A ASS1 ATF7IP ATM AURKB B3GAT1 BACH1 BCL2 BCL2L1 BCL2L11 BIRC5 BMAL1 BMI1 BRAF BRCA1 BRD7 BTG3 BUB1 BUB1B CABIN1 CALCA CALR CAV1 CAVIN1 CBS CBX2 CBX4 CBX6 CBX8 CCNA1 CCNA2 CCND1 CCNE1 CCNE2 CD44 CDC16 CDC23 CDC26 CDC27 CDC42 CDK1 CDK2 CDK4 CDK6 CDKN1A CDKN1B CDKN2A CDKN2AIP CDKN2B CDKN2C CDKN2D CEBPB CEBPG CENPA CHEK1 CIP2A CKB CLU CNOT6 CNOT6L CPEB1 CRTC1 CRTC2 CSNK2A1 CTNNAL1 CTSD CTSZ CXCL8 CXCR2 CYP3A4 DAXX DEK DKC1 DKK1 DNAJC2 DNM1L DNMT3A DPY30 DUSP4 DUSP6 E2F1 E2F2 E2F3 E2F7 ECRG4 EED EEF1A1 EEF1B2 EGFR EGR1 EHF EHMT1 EHMT2 EIF5A ELN ENG EP400 ERBB2 EREG ERF ERGIC2 ERRFI1 ESR2 ETS1 ETS2 EWSR1 EZH2 FANCD2 FGF2 FGFR2 FIS1 FOS FOXA1 FOXA2 FOXA3 FOXM1 FOXO1 FZR1 G6PD GADD45G GAPDH GJA1 GNAO1 GPI GSK3B GUCY2C H2AB1 H2AC14 H2AC18 H2AC19 H2AC20 H2AC4 H2AC6 H2AC7 H2AC8 H2AX H2AZ1 H2BC1 H2BC11 H2BC12 H2BC12L H2BC13 H2BC14 H2BC15 H2BC17 H2BC21 H2BC26 H2BC3 H2BC5 H2BC9 H3-3A H3-3B H3-4 H3C1 H3C10 H3C11 H3C12 H3C13 H3C14 H3C15 H3C2 H3C3 H3C4 H3C6 H3C7 H3C8 H4C1 H4C11 H4C12 H4C13 H4C14 H4C15 H4C16 H4C2 H4C3 H4C4 H4C5 H4C6 H4C8 H4C9 HAVCR2 HBEGF HDAC1 HELLS HEPACAM HIF1A HIRA HJURP HMGA1 HMGA2 HNRNPA1 HRAS HSPA1A HSPA5 HSPA9 HSPB1 HYOU1 ID1 ID2 IDH1 IDO1 IFI16 IFNG IGF1 IGF1R IGFBP1 IGFBP3 IGFBP5 IGFBP7 IL12B IL15 IL21 IL4 IL6 ILF3 ING1 IRF3 IRF5 IRF7 IRS1 ITGB4 JAK2 JDP2 JUN KAT6A KCNJ12 KDM2B KDM6B KIF2C KIR2DL4 KIT KL KRAS KRT5 LDLRAP1 LGALS9 LMNA LMNB1 MAD2L1 MAD2L1BP MAGEA2 MAML1 MAP2K1 MAP2K3 MAP2K4 MAP2K6 MAP2K7 MAP3K1 MAP3K5 MAP4K4 MAPK1 MAPK10 MAPK11 MAPK14 MAPK3 MAPK7 MAPK8 MAPK9 MAPKAPK2 MAPKAPK3 MAPKAPK5 MCL1 MCM3AP MCRS1 MDM2 MECP2 MFN1 MIF MINK1 MKNK1 MMP7 MORC3 MOV10 MRE11 MSN MTOR MXD1 MYBL2 MYC NAMPT NBN NCAM1 NDN NDRG1 NEK6 NFKB1 NINJ1 NOX4 NPTXR NR1H2 NSMCE2 NTN4 OPA1 PARP1 PAX3 PBRM1 PCNA PDGFB PEBP1 PGD PGR PHB1 PHC1 PHC2 PHC3 PIAS4 PIK3CA PIM1 PIN1 PLA2R1 PLAUR PLK1 PML PNPT1 POT1 POU2F1 PPARD PPARG PPM1D PPP1R13B PRG2 PRKAA2 PRKCD PRKCI PRKDC PRL PROX1 PSMB5 PSMD14 PTEN RAC1 RAD50 RAF1 RAN RASSF1 RB1 RBBP4 RBBP7 RBL1 RBL2 RBM38 RBP2 RBX1 RECQL4 RELA RHOA RING1 RIT1 RNASET2 RNF114 RNF2 RPL5 RPS27A RPS6KA1 RPS6KA2 RPS6KA3 RPS6KA6 RRM1 RRM2 RXRB S100A6 SATB1 SCMH1 SELENON SENP1 SHC1 SIRT1 SIRT3 SIRT6 SKIL SLC13A3 SLC16A7 SMAD1 SMAD2 SMAD3 SMAD4 SMAD5 SMAD6 SMAD7 SMAD9 SMARCA2 SMARCB1 SMC5 SMC6 SMURF2 SNAI1 SOD2 SOX5 SP1 SPINT2 SREBF1 SRF SRSF1 SRSF3 STAT1 STAT3 STAT6 SUN1 SUZ12 TADA3 TAGLN TBX2 TBX3 TCF3 TERF1 TERF2 TERF2IP TERT TFDP1 TGFB1 TGFB2 TINF2 TMEM140 TNF TNFSF13 TNIK TNRC6A TNRC6B TNRC6C TOP1 TOPBP1 TP53 TP63 TP73 TRIM10 TSC22D1 TSLP TWIST1 TXN TYMS UBA52 UBB UBC UBE2C UBE2D1 UBE2E1 UBE3A UBN1 UHRF1 ULK3 WNT16 WNT5A WRN YBX1 YPEL3 YY1 ZBTB7A ZMAT3 ZMPSTE24 ZMYND11 ZNF148

Column: 43587_2024_607_MOESM5_ESM.xlsx-Sheet1-Unnamed_2
Genes (156): AKT1 AKT2 AKT3 ATM ATR BTRC CACNA1D CALM1 CALM2 CALM3 CALML3 CALML4 CALML5 CALML6 CAPN1 CAPN2 CCNA1 CCNA2 CCNB1 CCNB2 CCNB3 CCND1 CCND2 CCND3 CCNE1 CCNE2 CDC25A CDK1 CDK2 CDK4 CDK6 CDKN1A CDKN2A CDKN2B CHEK1 CHEK2 CXCL8 E2F1 E2F2 E2F3 E2F4 E2F5 EIF4EBP1 ETS1 FBXW11 FOXM1 FOXO1 FOXO3 GADD45A GADD45B GADD45G GATA4 HIPK1 HIPK2 HIPK3 HIPK4 HLA-A HLA-B HLA-C HLA-E HLA-F HLA-G HRAS HUS1 IGFBP3 IL1A IL6 ITPR1 ITPR2 ITPR3 KIR2DL4 KRAS LIN37 LIN52 LIN54 LIN9 MAP2K1 MAP2K2 MAP2K3 MAP2K6 MAPK1 MAPK11 MAPK12 MAPK13 MAPK14 MAPK3 MAPKAPK2 MCU MDM2 MRAS MRE11 MTOR MYBL2 MYC NBN NFATC1 NFATC2 NFATC3 NFATC4 NFKB1 NRAS PIK3CA PIK3CB PIK3CD PIK3R1 PIK3R2 PIK3R3 PPID PPP1CA PPP1CB PPP1CC PPP3CA PPP3CB PPP3CC PPP3R1 PPP3R2 PTEN RAD1 RAD50 RAD9A RAD9B RAF1 RASSF5 RB1 RBBP4 RBL1 RBL2 RELA RHEB RRAS RRAS2 SERPINE1 SIRT1 SLC25A31 SLC25A4 SLC25A5 SLC25A6 SMAD2 SMAD3 SQSTM1 TGFB1 TGFB2 TGFB3 TGFBR1 TGFBR2 TP53 TRAF3IP2 TRPM7 TRPV4 TSC1 TSC2 VDAC1 VDAC2 VDAC3 ZFP36L1 ZFP36L2

Column: 43587_2024_607_MOESM5_ESM.xlsx-Sheet1-Unnamed_3
Genes (112): AKT1 AKT2 AKT3 ATF2 ATF4 ATF6B BAG4 BCL3 BIRC2 BIRC3 CASP10 CASP3 CASP7 CASP8 CCL2 CCL20 CCL5 CEBPB CFLAR CHUK CREB1 CREB3 CREB3L1 CREB3L2 CREB3L3 CREB3L4 CREB5 CSF1 CSF2 CX3CL1 CXCL1 CXCL10 CXCL2 CXCL3 CXCL5 CXCL6 DAB2IP DNM1L EDN1 FADD FAS FOS ICAM1 IFNB1 IKBKB IKBKG IL15 IL18R1 IL1B IL6 IRF1 ITCH JAG1 JUN JUNB LIF LTA MAP2K1 MAP2K3 MAP2K4 MAP2K6 MAP2K7 MAP3K14 MAP3K5 MAP3K7 MAP3K8 MAPK1 MAPK10 MAPK11 MAPK12 MAPK13 MAPK14 MAPK3 MAPK8 MAPK9 MLKL MMP14 MMP3 MMP9 NFKB1 NFKBIA NOD2 PGAM5 PIK3CA PIK3CB PIK3CD PIK3R1 PIK3R2 PIK3R3 PTGS2 RELA RIPK1 RIPK3 RPS6KA4 RPS6KA5 SELE SOCS3 TAB1 TAB2 TAB3 TNF TNFAIP3 TNFRSF1A TNFRSF1B TRADD TRAF1 TRAF2 TRAF3 TRAF5 VCAM1 VEGFC VEGFD

Column: 43587_2024_607_MOESM5_ESM.xlsx-Sheet1-Unnamed_4
Genes (178): AIM2 ANTXR1 ANTXR2 ATG12 ATG16L1 ATG5 BCL2 BCL2L1 BIRC2 BIRC3 BRCC3 CAMP CARD16 CARD18 CARD6 CARD8 CARD9 CASP1 CASP4 CASP5 CASP8 CASR CCL2 CCL5 CHUK CTSB CXCL1 CXCL2 CXCL3 CXCL8 CYBA CYBB DEFA1 DEFA1B DEFA3 DEFA4 DEFA5 DEFA6 DEFB103A DEFB103B DEFB4A DEFB4B DHX33 DNM1L ERBIN FADD GABARAP GABARAPL1 GABARAPL2 GBP1 GBP2 GBP3 GBP4 GBP5 GBP7 GPRC6A GSDMD HSP90AA1 HSP90AB1 IFI16 IFNA1 IFNA10 IFNA13 IFNA14 IFNA16 IFNA17 IFNA2 IFNA21 IFNA4 IFNA5 IFNA6 IFNA7 IFNA8 IFNAR1 IFNAR2 IFNB1 IKBKB IKBKE IKBKG IL18 IL1B IL6 IRAK4 IRF3 IRF7 IRF9 ITPR1 ITPR2 ITPR3 JAK1 JUN MAP3K7 MAPK1 MAPK10 MAPK11 MAPK12 MAPK13 MAPK14 MAPK3 MAPK8 MAPK9 MAVS MCU MEFV MFN1 MFN2 MYD88 NAIP NAMPT NEK7 NFKB1 NFKBIA NFKBIB NLRC4 NLRP1 NLRP12 NLRP3 NLRP6 NLRP7 NLRX1 NOD1 NOD2 OAS1 OAS2 OAS3 P2RX7 PANX1 PKN1 PKN2 PLCB1 PLCB2 PLCB3 PLCB4 PRKCD PSTPIP1 PYCARD PYDC1 PYDC2 RBCK1 RELA RHOA RIPK1 RIPK2 RIPK3 RNASEL RNF31 SHARPIN STAT1 STAT2 STING1 SUGT1 TAB1 TAB2 TAB3 TANK TBK1 TICAM1 TLR4 TNF TNFAIP3 TP53BP1 TRAF2 TRAF3 TRAF5 TRAF6 TRIP6 TRPM2 TRPM7 TRPV2 TXN TXN2 TXNIP TYK2 VDAC1 VDAC2 VDAC3 XIAP YWHAE

Column: 43587_2024_607_MOESM5_ESM.xlsx-Sheet1-Unnamed_5
Genes (102): ATM BCL10 BCL2 BCL2A1 BCL2L1 BIRC2 BIRC3 BLNK BTK CARD10 CARD11 CARD14 CCL13 CCL19 CCL21 CCL4 CCL4L2 CD14 CD40 CD40LG CFLAR CHUK CSNK2A1 CSNK2A2 CSNK2A3 CSNK2B CXCL1 CXCL12 CXCL2 CXCL3 CXCL8 CYLD EDA EDA2R EDAR EDARADD ERC1 GADD45A GADD45B GADD45G ICAM1 IKBKB IKBKG IL1B IL1R1 IRAK1 IRAK4 LAT LBP LCK LTA LTB LTBR LY96 LYN MALT1 MAP3K14 MAP3K7 MYD88 NFKB1 NFKB2 NFKBIA PARP1 PIAS4 PIDD1 PLAU PLCG1 PLCG2 PRKCB PRKCQ PTGS2 RELA RELB RIGI RIPK1 SYK TAB1 TAB2 TAB3 TICAM1 TICAM2 TIRAP TLR4 TNF TNFAIP3 TNFRSF11A TNFRSF13C TNFRSF1A TNFSF11 TNFSF13B TNFSF14 TRADD TRAF1 TRAF2 TRAF3 TRAF5 TRAF6 TRIM25 UBE2I VCAM1 XIAP ZAP70

Column: 43587_2024_607_MOESM5_ESM.xlsx-Sheet1-Unnamed_6
Genes (123): ABL1 ALKBH1 APEX1 APTX ASF1A ATM ATP23 ATR ATRX ATXN3 BLM BRCA1 BRCA2 BTG2 CCNO CDKN2D CEBPG CIB1 CSNK1D CSNK1E DDB1 DDB2 ERCC1 ERCC2 ERCC3 ERCC4 ERCC5 ERCC6 ERCC8 EXO1 FANCA FANCC FANCG FEN1 GADD45A GADD45G GTF2H1 GTF2H4 HMGB1 HMGB2 HUS1 IGHMBP2 KAT5 LIG1 LIG3 LIG4 MLH1 MMS19 MNAT1 MPG MRE11 MSH2 MSH3 MSH5 MSH6 MUTYH NBN NHEJ1 NTHL1 OGG1 PARP1 PARP3 PMS1 PMS2 PNKP POLA1 POLD1 POLE POLE2 POLG POLH POLI POLL POLQ PRKCG RAD1 RAD17 RAD21 RAD23A RAD23B RAD50 RAD51 RAD51B RAD51C RAD52 RAD54B RAD54L RAD9A RBBP8 RECQL RECQL4 RECQL5 REV1 RFC3 RPA1 RPAIN RUVBL2 SETX SMC1A SMUG1 SOD1 SUMO1 TDG TNP1 TP53 TP73 TREX2 UBE2A UBE2B UBE2N UBE2V1 UBE2V2 UNG UPF1 UVRAG VCP WRNIP1 XAB2 XPC XRCC2 XRCC3 XRCC4 XRCC6

Column: 43587_2024_607_MOESM5_ESM.xlsx-Sheet1-Unnamed_7
Genes (205): ABCC1 ADAM11 ADAM12 ADAMTS3 ADH6 ADSL AHCY AKAP6 ALDH8A1 AP1G1 APPBP2 ARNT ARNT2 ASMTL ATF7 ATP5MJ ATP6V0A1 ATP6V0B ATP7A AVPR1A BAP1 BCL2L2 BDH2 C1QTNF6 C3AR1 CACNA1I CCL13 CCL28 CD8A CEPT1 CHL1 CHRNA7 CHRNE CKS2 CNKSR1 COL17A1 CRABP2 CTDSPL CTNND1 CXADR CXCR4 CYB5A CYBB CYBRD1 CYP19A1 CYP39A1 DAB2 DBT DCT DCTD DDX18 DIS3 DLX4 DNALI1 DOCK2 DSC2 DUSP5 EFNB3 EGFR EIF4A1 ELF4 EML4 ENPP5 ENTPD1 EPHA1 ERCC5 EVI2A FADS1 FAN1 FBLN1 FOLH1 FRZB FUT4 GCLC GDF11 GGA3 GM2A GNPNAT1 GSTA2 GTF3C4 GYPB H2AJ HBEGF HCLS1 HELZ HIBADH HLA-DQB1 HNMT HNRNPC HNRNPD HOXD9 HPCA HSF2 IGFBP1 IL16 IL18R1 IL1R1 INSL4 ITIH2 ITPKB KCNK1 KIF14 KIFC1 LCP2 LDHD LIG4 LINS1 LIPC LRBA LRP1 LRRFIP2 MAST2 MECOM MEF2C MET MGAT2 MITF MMP7 MPP3 MSX2 MTA1 MYB MYO5B NCOR1 NDEL1 NFYB NRCAM NRK NRP2 PCDH1 PCSK5 PCYT2 PDCD10 PDCD2 PDE3A PDE4DIP PDHA1 PFN1 PHF3 PHLDA1 PLCL1 PLD6 POFUT1 POLR2A PPOX PPP1R12C PPP3CA PRG2 PRLR PTGFRN PTH PTPRCAP PTPRK PTPRN2 QPCT RAB1B RAB6A RAB7A RAB9A RBBP6 RBM3 RBM5 RBM6 RBP4 RIT2 RNF168 ROPN1L RPS6KA3 RPS6KB1 RUFY3 SCD SEC22A SEC23A SGPL1 SIAH1 SIRT5 SKAP1 SLC1A3 SLC30A5 SLC6A1 SLC6A12 SLC9A6 SLCO2A1 SMAD4 SOX7 SOX9 SP140 SP3 STAT3 STAT5B SYK SYNC TCEA2 TFDP2 THOC1 TIE1 TOPBP1 TRAF6 UBE2N UBR2 USP1 VASP VCAM1 WNT5A ZNF507

Column: 43587_2024_607_MOESM6_ESM.xlsx-Antibodies-Name
Genes (18): AMH APOE CD74 CDKN1A COL1A1 DCN FBLN1 FOXP1 GAPDH GSTA1 HSD17B1 LGALS1 MDK PECAM1 STAR TAGLN TUBB8 ZP3
